Source: Rummagene, which extracts columns of genes from supplementary tables. Genes are given as human symbols even where the study used another organism, and not in the table's order.

Genes (6): ABCA1, ACLY, CD276, FABP5, FASN, SCD
Column: vaccines-11-00381.nxml--Fatty_Acid_Metabolite
Caption: sphingosine-1-phosphate (S1P) by phosphorylating sphingosine, has also been linked to poor survival in NSCLC (**Table 1**)  Expression patterns and functions of fatty acid metabolites involved in the different types of lung cancer and its progressionFASNACLYACC1/2B7-H3SREBP-1FABP5NFYSCD1C16ABCA1TTF-1

Paper: PMC9960365
